Paper: PMC7994414
Source: Rummagene, which extracts columns of genes from supplementary tables. Genes are given as human symbols even where the study used another organism, and not in the table's order.

Column: 41598_2021_86286_MOESM4_ESM.docx-0-DGKE
Caption: We extracted 452 cases and 753 metabolic genes from TCGA database, including 36**1**  Supplementary Tables
Genes (124): GGT6 PLD1 POLR2J CYP2C18 ADH1A GUK1 ALDH3A2 SYNJ2 PDE1A POLR2A AMPD1 BAAT GMPR2 GSTM4 TH CHIT1 ALDH2 IMPA1 GAA TYMS PDE4A SMPD2 NAGK PLD2 ENTPD3 HADH PAPSS1 AHCYL1 MTMR7 ALDH18A1 BDH1 HAO2 PDE6B FBP1 PTDSS1 PIK3CG PLA2G2A SPTLC1 NME7 EPHX1 LIPC LIPG FADS2 CTPS2 EPHX2 GART HAGH CA5A ENTPD2 GANC ALDH6A1 DMGDH ADCY6 NMNAT3 AOC3 ADPRM NUDT12 PLA2G1B CYP2J2 RFK PNPLA4 ACSS2 SAT1 MPI POLR3GL P4HA3 ADCY2 HPGDS PIP4K2A EARS2 DGKH PPOX POLR1B PDE8A GSTO1 UGT1A6 PLA2G2F POLE SAT2 PIK3C2G COMT ARSA PDE7B GPAM GAD1 AGPAT3 SGPL1 TXNRD1 POLA1 CKB GNPNAT1 MGAM PLA2G6 ACSL4 PDHB IMPDH1 CPS1 ACP5 RRM2 RDH16 ADCY3 CMPK2 HAGHL ODC1 POLE2 DNMT3A NPL PGM2L1 ADH1C CKMT2 PIP5K1C ITPKA HK1 ACO2 ME2 GPX2 HMOX1 PNLIPRP1 MTAP PRDX6 ASAH1 SHMT1 PRPS2 GCK

Column: 41598_2021_86286_MOESM4_ESM.docx-0-PYGL
Caption: We extracted 452 cases and 753 metabolic genes from TCGA database, including 36**1**  Supplementary Tables
Genes (125): PDE7A MARS2 ASMT CDA MMAB MTMR1 CPT2 CEL LTC4S CYP26A1 PLA2G2D NPR2 AKR1C1 PFKP MDH1 GLUL NANP AANAT ALDH4A1 TPO PHGDH NME6 SGPP1 PIP5K1B FAH HMGCS2 AOC1 NAMPT UPP1 GALK2 FHIT SRR PFKM MAT1A GAMT INPP1 CTPS1 GSTZ1 GALT PGM3 AOC2 RDH11 HGD UPP2 GPI CYP1B1 DDC UGT1A1 ACOX1 ADSL FMO3 AGPAT2 CTH ANPEP POLA2 PAFAH2 B4GALT2 ACACB HPD TPI1 PCK1 GSTP1 FMO2 ACAA1 GNE ALDH1A3 IDO1 CA7 POLD2 INPP5J COX10 TREH PLCD1 PRIM2 PGD GDA HK3 G6PD LCLAT1 FLAD1 CA1 UGDH AGPAT1 ASPA MTHFD2L ACHE PLCE1 CYP2S1 CHAT DGKD ALDH5A1 GLO1 NAGS AADAT HDC PDE6C POLR3F POLR1D SRM HK2 CPT1A GGCT RENBP PIP4K2B DGKZ EHHADH SEPHS2 MBOAT7 HMGCS1 AKR1A1 ACO1 SUOX AMD1 PLCD4 PI4KB CDS1 SPHK2 PEMT PTGES2 SMPD1 GNPDA1 DCTD ACSS3 METTL2B GCAT

Column: 41598_2021_86286_MOESM4_ESM.docx-0-GSTK1
Caption: We extracted 452 cases and 753 metabolic genes from TCGA database, including 36**1**  Supplementary Tables
Genes (125): GYS2 G6PC2 GPX3 UGT2A3 UAP1 PPAT ADK POLE3 GSTM3 GPAT2 PRPS1 AGXT DHRS9 GBE1 LAP3 POLR2G FECH ALDH3B1 CRLS1 GALE PDE1B MGLL NEU3 DHODH PTEN ACSL1 PTDSS2 PDE10A PTGIS AMPD3 RDH5 ACADSB AKR1B10 DEGS2 POLR1C CA14 AACS LDHAL6B OPLAH GSS PMM1 GSTA4 PYCR1 OTC GGT1 ADH6 GLA ACOX3 PCK2 NME4 PDE3A PSPH FMO5 AOX1 SYNJ1 ADO IMPA2 CYP2B6 MBOAT1 PLA2G7 PFKFB2 CYP2E1 PLA2G5 ADCY9 RRM1 CYP3A4 GMPS PAFAH1B1 DGUOK SPTLC2 LPCAT3 PKM ETNK2 ACER3 PDE9A PCYT1A FMO4 CYP2C19 TPMT MIF AGXT2 LPGAT1 PNLIPRP2 PHPT1 DTYMK CANT1 HCCS NNT ACY1 ACOT12 INPP5K INPP5B CKM PNPLA3 GFUS CS HADHB FTH1 ADCY4 POLR2I ALDH1B1 AKR1C3 PDE8B PDE5A ALDH3B2 POLD1 INPP4A PNP MGST2 MDH2 ACP6 GPX4 ACSM5 GCLM SI ACP2 CMPK1 AK3 POLR2H NOS3 GMDS UROC1 PTGS1 CYB5R3 ACADL

Column: 41598_2021_86286_MOESM4_ESM.docx-0-TXNDC12
Caption: We extracted 452 cases and 753 metabolic genes from TCGA database, including 36**1**  Supplementary Tables
Genes (124): PGP CA4 ENPP7 NAT1 MCEE GRHPR NMNAT2 ARG2 POLR3C AZIN2 ITPKB GALC UXS1 SGPP2 PIK3CB AK7 ECHS1 PSAT1 GYS1 CYP2D6 ITPA NUDT5 ACAT2 LCMT2 NIT2 ACADM IPMK ENPP2 POLR2F ALAD AKR1B1 CHPT1 NPR1 POLR1H ACP1 GPX7 DNMT3B BDH2 XDH MGST3 PLCG1 ACAT1 ACSL5 MAOA CYP2F1 NNMT MTMR6 AKR1C4 MPST MTHFD1L APIP GLUD2 GCDH P4HA1 CYP4F3 UROD MLYCD NUDT2 GCLC LCMT1 PLA2G15 CYP2C9 RDH12 AK2 PDE4D ENPP1 PDE6D PLCB1 IMPDH2 PI4KA SCLY ALOX12B IL4I1 NT5C3A G6PC1 LPCAT1 DGAT1 TBXAS1 UGP2 ADCY5 GSTA1 CA5B GSTO2 UGCG HIBCH B4GALT6 SULT1A1 POLR3B TYRP1 GLUD1 DGKI KDSR GOT1 PNMT SULT1A2 IDH2 HMBS ALDOA CAD ETNK1 MIOX CYP2C8 ACSL3 ALDH9A1 SDS CPOX POLE4 HEXB AGK CA12 PGM1 GGT7 PRIM1 PMM2 ACSS1 TDO2 OXCT1 PAICS DPYS PLA2G12B UGT2B17 AGMAT PDE6A CA9

Column: 41598_2021_86286_MOESM4_ESM.docx-0-PLCG2
Caption: We extracted 452 cases and 753 metabolic genes from TCGA database, including 36**1**  Supplementary Tables
Genes (124): DEGS1 NT5E NANS MAT2A ADCY7 POLR2C INPP5E NMNAT1 PNPT1 L2HGDH KMO ACADVL DLAT IDO2 INPP5A METTL6 PC POLR3G NMRK1 GOT2 GNPAT AGL NADK IPPK AK5 GSTM1 PLA2G3 DGKQ TXNRD2 SMPD3 ACSM1 CHDH LCAT CHST13 NEU1 GSTM5 POLR2D UMPS GLS2 ADH1B TK2 GUCY1A2 NT5C2 MAOB DHRS3 ALDH1A1 UCKL1 KYNU AMPD2 MTHFD1 PIK3CD TAT MAT2B BLVRB CMAS POLR3D APRT CYP2A6 SULT2B1 GPD1L ALAS2 SEPHS1 ISYNA1 CDO1 TRDMT1 PFAS POLR2E CERK ADI1 BLVRA PFKFB4 GPX1 GSTM2 PIK3C3 DUT GPT2 LDHA DNMT1 OGDH POLR2K HYI PTGS2 CYP4F2 ENTPD4 GUSB ACACA GPD2 HMOX2 WARS2 GBA3 HADHA SPHK1 MINPP1 ENTPD6 ITPK1 GMPR HNMT CSAD PDE2A GLS POLD4 UGT2B15 ECI1 TPH1 PIKFYVE GALK1 NME1 PIP5K1A DAO CP CA2 ME1 CES2 PHOSPHO1 NUDT9 NAT2 PIP4K2C CD38 POLR1A ATIC CHKB PIK3C2A OAT POLR3K

Column: 41598_2021_86286_MOESM4_ESM.docx-0-GUCY2D
Caption: We extracted 452 cases and 753 metabolic genes from TCGA database, including 36**1**  Supplementary Tables
Genes (124): UROS DLD PLA2G4A FPGT SHMT2 CPT1C POLD3 ENPP3 POLR1E TRMT11 PIK3C2B AHCYL2 ASNS PDE1C PDE6G PAPSS2 INPPL1 ALOX12 PAFAH1B3 GUCY2C GNMT DCK CDIPT SORD PTGES CBR3 ENTPD1 LPCAT2 GATM HMGCL QPRT PTGDS PLCB3 SMS PLCB2 DPYD DDO LYPLA1 PAFAH1B2 AK1 ADA MTHFD2 ENTPD5 ACSL6 POLR2L SGMS2 LDHB BST1 SUCLG2 ENPP6 BPNT1 ACADS ADH5 POLR3H ACYP1 LDHD PCYT2 NOS1 ENOPH1 ME3 RDH10 PDE3B GMPPA POLR2B CAT AMT PCYT1B GNPDA2 PGS1 ACP3 NME3 DGKG CHKA PYGM POLR3A DGKA CBS PGM2 AMDHD1 PIPOX OGDHL B4GALT1 PLCD3 NEU4 ACSM2A CHST12 PFKL GK AHCY TK1 GSR INMT TYMP ABAT ASL MGST1 HAAO LPL ALAS1 DGAT2 HEXA HPRT1 PFKFB3 MTR SUCLG1 IDH1 HEMK1 PLCB4 ACSM3 ALDOC ACAA2 AFMID RDH8 GPT UCK1 NT5C CBR1 CYP26B1 GAL3ST1 RETSAT ECI2 CNDP1 CYP2U1 LPCAT4
